Paper: PMC8486213 (part 17 of 18)
Gene lists read by software from the paper's tables and supplementary files (Rummagene). Names were converted to human gene symbols, whatever the organism studied; row order is not kept.

Column: CAS-112-4377-s001.xlsx-Supplementary_Table_8-Unnamed_381
Caption: Research [JFCR]. Clinical information of samples analyzed in this study is shown in Table **[Link]**  Supplementary Material  Click here for additional data file
Genes (10): AQP10, CDC14A, CERS4, GPR132, KIF3C, MED27, OR2A7, OR5F1, QRFPR, THBD

Column: CAS-112-4377-s001.xlsx-Supplementary_Table_8-Unnamed_382
Caption: Research [JFCR]. Clinical information of samples analyzed in this study is shown in Table **[Link]**  Supplementary Material  Click here for additional data file
Genes (10): ANXA1, ARSJ, ATP6V0E1, KIF5A, MED7, OR5AP2, OR6C4, PROK1, RUVBL1, THBS1

Column: CAS-112-4377-s001.xlsx-Supplementary_Table_8-Unnamed_383
Caption: Research [JFCR]. Clinical information of samples analyzed in this study is shown in Table **[Link]**  Supplementary Material  Click here for additional data file
Genes (11): ATP6V1E2, HCRT, KIF5B, MCHR2, OR52L1, OR6C2, ROCK2, SOS1, SRD5A3, SSNA1, THPO

Column: CAS-112-4377-s001.xlsx-Supplementary_Table_8-Unnamed_384
Caption: Research [JFCR]. Clinical information of samples analyzed in this study is shown in Table **[Link]**  Supplementary Material  Click here for additional data file
Genes (11): CASR, DYNLL1, HCRTR1, KIR2DL1, MED20, OR7E24, RXFP4, SLC7A7, SPTBN2, TBL1XR1, TIMP1

Column: CAS-112-4377-s001.xlsx-Supplementary_Table_8-Unnamed_385
Caption: Research [JFCR]. Clinical information of samples analyzed in this study is shown in Table **[Link]**  Supplementary Material  Click here for additional data file
Genes (11): C1QBP, CD36, CDC23, HCRTR2, KIR2DL2, KISS1R, OR2G6, OR52B6, PLBD1, SLC7A6, SRC

Column: CAS-112-4377-s001.xlsx-Supplementary_Table_8-Unnamed_386
Caption: Research [JFCR]. Clinical information of samples analyzed in this study is shown in Table **[Link]**  Supplementary Material  Click here for additional data file
Genes (11): ADGRE2, ADGRE3, CDC16, KIR2DL3, LPCAT1, NCOR1, OR10A2, OR6K3, SLC13A2, TLN1, TRIM21

Column: CAS-112-4377-s001.xlsx-Supplementary_Table_8-Unnamed_387
Caption: Research [JFCR]. Clinical information of samples analyzed in this study is shown in Table **[Link]**  Supplementary Material  Click here for additional data file
Genes (11): ATP6V0D1, CCNA2, ELOVL7, GPR65, KIR2DL4, NCOR2, OR6C2, OR6Y1, SERPING1, STIM1, TAAR6

Column: CAS-112-4377-s001.xlsx-Supplementary_Table_8-Unnamed_388
Caption: Research [JFCR]. Clinical information of samples analyzed in this study is shown in Table **[Link]**  Supplementary Material  Click here for additional data file
Genes (12): CCNA1, GALR3, HRAS, HSD3B7, KIR2DS1, OR10AD1, OR6C4, SLC16A3, SRP9, SYK, TGS1, TMSB4X

Column: CAS-112-4377-s001.xlsx-Supplementary_Table_8-Unnamed_389
Caption: Research [JFCR]. Clinical information of samples analyzed in this study is shown in Table **[Link]**  Supplementary Material  Click here for additional data file
Genes (12): CCNB1, CD72, CUBN, HRH1, KIR2DS2, MAP3K7, NPFF, OR8S1, OR8U8, SLC6A5, SRP14, TP53

Column: CAS-112-4377-s001.xlsx-Supplementary_Table_8-Unnamed_390
Caption: Research [JFCR]. Clinical information of samples analyzed in this study is shown in Table **[Link]**  Supplementary Material  Click here for additional data file
Genes (12): CCND2, HRH2, KIR3DL1, OR4K15, OR6S1, PNPLA3, PTCH2, SEMA3E, SLC28A2, SRP19, TAP1, TRPC3

Column: CAS-112-4377-s001.xlsx-Supplementary_Table_8-Unnamed_391
Caption: Research [JFCR]. Clinical information of samples analyzed in this study is shown in Table **[Link]**  Supplementary Material  Click here for additional data file
Genes (11): ARHGEF11, BTRC, HTR1A, KIR3DL2, OR6F1, S1PR4, SLC28A1, SLC44A4, SRP54, TAP2, TRPC6

Column: CAS-112-4377-s001.xlsx-Supplementary_Table_8-Unnamed_392
Caption: Research [JFCR]. Clinical information of samples analyzed in this study is shown in Table **[Link]**  Supplementary Material  Click here for additional data file
Genes (11): CCND3, CDK1, ELOC, GALR2, HTR1B, HTR3B, KLRC1, OR14K1, SRP68, STARD5, TUBA4A

Column: CAS-112-4377-s001.xlsx-Supplementary_Table_8-Unnamed_393
Caption: Research [JFCR]. Clinical information of samples analyzed in this study is shown in Table **[Link]**  Supplementary Material  Click here for additional data file
Genes (10): ELOB, FARP2, H2BC11, HCAR3, HTR1D, KLRD1, OR2W3, PTDSS2, SLC24A1, SRP72

Column: CAS-112-4377-s001.xlsx-Supplementary_Table_8-Unnamed_394
Caption: Research [JFCR]. Clinical information of samples analyzed in this study is shown in Table **[Link]**  Supplementary Material  Click here for additional data file
Genes (10): BTK, CCK, CCNE1, HTR1E, KLC1, MED24, OR2T3, SGPP1, SLC16A7, SRPRA

Column: CAS-112-4377-s001.xlsx-Supplementary_Table_8-Unnamed_395
Caption: Research [JFCR]. Clinical information of samples analyzed in this study is shown in Table **[Link]**  Supplementary Material  Click here for additional data file
Genes (10): CCKAR, CCNH, HTR1F, KIF11, OR10R2, PLA2G12A, SLC33A1, SRGAP3, SSR1, TPP2

Column: CAS-112-4377-s001.xlsx-Supplementary_Table_8-Unnamed_396
Caption: Research [JFCR]. Clinical information of samples analyzed in this study is shown in Table **[Link]**  Supplementary Material  Click here for additional data file
Genes (10): AMN, C3, CCKBR, G6PC3, HTR2A, KIF22, MED12, OR2T29, PKMYT1, SSR2

Column: CAS-112-4377-s001.xlsx-Supplementary_Table_8-Unnamed_397
Caption: Research [JFCR]. Clinical information of samples analyzed in this study is shown in Table **[Link]**  Supplementary Material  Click here for additional data file
Genes (10): CDC42, HTR2B, KPNA1, MED25, OR6V1, SLC38A5, SMC3, SSR3, TRAF6, WNT3A

Column: CAS-112-4377-s001.xlsx-Supplementary_Table_8-Unnamed_398
Caption: Research [JFCR]. Clinical information of samples analyzed in this study is shown in Table **[Link]**  Supplementary Material  Click here for additional data file
Genes (10): ATP6V1F, CCNB2, F2RL3, HTR2C, KPNB1, NCOA3, OR2A12, SSR4, TSC2, VAV1

Column: CAS-112-4377-s001.xlsx-Supplementary_Table_8-Unnamed_399
Caption: Research [JFCR]. Clinical information of samples analyzed in this study is shown in Table **[Link]**  Supplementary Material  Click here for additional data file
Genes (8): ACOX2, CCNE2, HTR4, KPNA2, OR2A1, SLC22A6, TAAR5, VCL

Column: CAS-112-4377-s001.xlsx-Supplementary_Table_8-Unnamed_400
Caption: Research [JFCR]. Clinical information of samples analyzed in this study is shown in Table **[Link]**  Supplementary Material  Click here for additional data file
Genes (9): ACOX3, CENPL, HTR5A, KPNA3, LPAR2, QRFP, SLC22A8, TBCA, VEGFA

Column: CAS-112-4377-s001.xlsx-Supplementary_Table_8-Unnamed_401
Caption: Research [JFCR]. Clinical information of samples analyzed in this study is shown in Table **[Link]**  Supplementary Material  Click here for additional data file
Genes (9): ELOVL3, GNG8, HTR6, KPNA4, LIN52, OR1J1, TAAR2, TBCC, VEGFB

Column: CAS-112-4377-s001.xlsx-Supplementary_Table_8-Unnamed_402
Caption: Research [JFCR]. Clinical information of samples analyzed in this study is shown in Table **[Link]**  Supplementary Material  Click here for additional data file
Genes (9): ABCG2, GPR55, HTR7, KPNA5, OR1B1, PIP5K1B, TBCD, VEGFC, ZW10

Column: CAS-112-4377-s001.xlsx-Supplementary_Table_8-Unnamed_403
Caption: Research [JFCR]. Clinical information of samples analyzed in this study is shown in Table **[Link]**  Supplementary Material  Click here for additional data file
Genes (10): APP, BUB3, IAPP, KRAS, PIP4K2B, S1PR2, SLC4A7, TBCE, TYROBP, VWF

Column: CAS-112-4377-s001.xlsx-Supplementary_Table_8-Unnamed_404
Caption: Research [JFCR]. Clinical information of samples analyzed in this study is shown in Table **[Link]**  Supplementary Material  Click here for additional data file
Genes (9): AURKB, CXCL8, GLP2R, HCAR2, PEDS1-UBE2V1, PLA2G6, SLC4A8, TCP1, WEE1

Column: CAS-112-4377-s001.xlsx-Supplementary_Table_8-Unnamed_405
Caption: Research [JFCR]. Clinical information of samples analyzed in this study is shown in Table **[Link]**  Supplementary Material  Click here for additional data file
Genes (9): ATP6V1G1, CCT3, CXCR1, DAGLA, FFAR4, GBP7, OPN4, PLA2G10, PTTG1

Column: CAS-112-4377-s001.xlsx-Supplementary_Table_8-Unnamed_406
Caption: Research [JFCR]. Clinical information of samples analyzed in this study is shown in Table **[Link]**  Supplementary Material  Click here for additional data file
Genes (9): ABCG1, CXCR2, FAR1, GNG8, LBP, OR8D4, PSMF1, TUBA4A, YES1

Column: CAS-112-4377-s001.xlsx-Supplementary_Table_8-Unnamed_407
Caption: Research [JFCR]. Clinical information of samples analyzed in this study is shown in Table **[Link]**  Supplementary Material  Click here for additional data file
Genes (9): CXCL10, GABBR2, KIF23, LCK, MED10, NUP155, OR5F1, UBA52, YWHAZ

Column: CAS-112-4377-s001.xlsx-Supplementary_Table_8-Unnamed_408
Caption: Research [JFCR]. Clinical information of samples analyzed in this study is shown in Table **[Link]**  Supplementary Material  Click here for additional data file
Genes (8): CEP41, GNPAT, INSL3, LCP2, LRP8, NUP93, OR5AP2, TUBA3C

Column: CAS-112-4377-s001.xlsx-Supplementary_Table_8-Unnamed_409
Caption: Research [JFCR]. Clinical information of samples analyzed in this study is shown in Table **[Link]**  Supplementary Material  Click here for additional data file
Genes (9): CEP135, ITPR2, LGALS3, MAFK, MUC5B, NUP58, OR52L1, P2RY14, TEAD2

Column: CAS-112-4377-s001.xlsx-Supplementary_Table_8-Unnamed_410
Caption: Research [JFCR]. Clinical information of samples analyzed in this study is shown in Table **[Link]**  Supplementary Material  Click here for additional data file
Genes (9): CEP57, DEFB132, DGAT2, DOCK5, HEPH, ITPR3, MUC19, RXFP4, UBA1

Column: CAS-112-4377-s001.xlsx-Supplementary_Table_8-Unnamed_411
Caption: Research [JFCR]. Clinical information of samples analyzed in this study is shown in Table **[Link]**  Supplementary Material  Click here for additional data file
Genes (9): CALM1, KISS1, KNTC1, LNPEP, MCEE, OR52B6, POM121, TUBB2A, UBA7

Column: CAS-112-4377-s001.xlsx-Supplementary_Table_8-Unnamed_412
Caption: Research [JFCR]. Clinical information of samples analyzed in this study is shown in Table **[Link]**  Supplementary Material  Click here for additional data file
Genes (6): ATP2C2, CALM2, CKAP5, KNG1, OR10A2, UBE2A

Column: CAS-112-4377-s001.xlsx-Supplementary_Table_8-Unnamed_413
Caption: Research [JFCR]. Clinical information of samples analyzed in this study is shown in Table **[Link]**  Supplementary Material  Click here for additional data file
Genes (8): CALM3, CD180, CDK1, NUP153, OR6C2, PIK3R3, RHOA, UBE2B

Column: CAS-112-4377-s001.xlsx-Supplementary_Table_8-Unnamed_414
Caption: Research [JFCR]. Clinical information of samples analyzed in this study is shown in Table **[Link]**  Supplementary Material  Click here for additional data file
Genes (8): ACTN4, AGPS, GINS1, LYN, NPSR1, OR6C4, SLC12A6, UBE2D1

Column: CAS-112-4377-s001.xlsx-Supplementary_Table_8-Unnamed_415
Caption: Research [JFCR]. Clinical information of samples analyzed in this study is shown in Table **[Link]**  Supplementary Material  Click here for additional data file
Genes (7): CALU, DEFB103A, HELZ2, OR56B1, OR8S1, PSMD6, UBE2D2

Column: CAS-112-4377-s001.xlsx-Supplementary_Table_8-Unnamed_416
Caption: Research [JFCR]. Clinical information of samples analyzed in this study is shown in Table **[Link]**  Supplementary Material  Click here for additional data file
Genes (7): CDC6, MBL2, OR6S1, RHOB, SELENOI, SLC7A5, UBE2D3

Column: CAS-112-4377-s001.xlsx-Supplementary_Table_8-Unnamed_417
Caption: Research [JFCR]. Clinical information of samples analyzed in this study is shown in Table **[Link]**  Supplementary Material  Click here for additional data file
Genes (7): AKAP1, ART1, CDC20, DEGS1, OR6F1, RHOC, UBE2E1

Column: CAS-112-4377-s001.xlsx-Supplementary_Table_8-Unnamed_418
Caption: Research [JFCR]. Clinical information of samples analyzed in this study is shown in Table **[Link]**  Supplementary Material  Click here for additional data file
Genes (7): CAV1, CD46, CDC25A, DOCK8, OR14K1, OR6B2, UBE2E2

Column: CAS-112-4377-s001.xlsx-Supplementary_Table_8-Unnamed_419
Caption: Research [JFCR]. Clinical information of samples analyzed in this study is shown in Table **[Link]**  Supplementary Material  Click here for additional data file
Genes (7): CABLES2, CDC25B, MDM2, OR2W3, OR52K1, PLA2G4C, UBE2G1

Column: CAS-112-4377-s001.xlsx-Supplementary_Table_8-Unnamed_420
Caption: Research [JFCR]. Clinical information of samples analyzed in this study is shown in Table **[Link]**  Supplementary Material  Click here for additional data file
Genes (7): CDC25C, KIF18A, MEF2A, OR2T3, OR52I1, PLPP1, UBE2G2

Column: CAS-112-4377-s001.xlsx-Supplementary_Table_8-Unnamed_421
Caption: Research [JFCR]. Clinical information of samples analyzed in this study is shown in Table **[Link]**  Supplementary Material  Click here for additional data file
Genes (7): CAPZA1, CDC27, MEF2C, OR10R2, OR51D1, PLPP2, UBE2H

Column: CAS-112-4377-s001.xlsx-Supplementary_Table_8-Unnamed_422
Caption: Research [JFCR]. Clinical information of samples analyzed in this study is shown in Table **[Link]**  Supplementary Material  Click here for additional data file
Genes (7): CAPZA2, MEFV, OR2T29, OR52A5, PLPP3, REC8, UBE2L3

Column: CAS-112-4377-s001.xlsx-Supplementary_Table_8-Unnamed_423
Caption: Research [JFCR]. Clinical information of samples analyzed in this study is shown in Table **[Link]**  Supplementary Material  Click here for additional data file
Genes (6): ABCB11, H3C1, MAP3K1, OR51B6, OR6V1, UBE2N

Column: CAS-112-4377-s001.xlsx-Supplementary_Table_8-Unnamed_424
Caption: Research [JFCR]. Clinical information of samples analyzed in this study is shown in Table **[Link]**  Supplementary Material  Click here for additional data file
Genes (6): H3C4, MAP3K3, NCOA1, OR2A12, OR51M1, UBE2V2

Column: CAS-112-4377-s001.xlsx-Supplementary_Table_8-Unnamed_425
Caption: Research [JFCR]. Clinical information of samples analyzed in this study is shown in Table **[Link]**  Supplementary Material  Click here for additional data file
Genes (6): CIITA, DGAT1, H3C3, OR2A1, OR51Q1, UBE3A

Column: CAS-112-4377-s001.xlsx-Supplementary_Table_8-Unnamed_426
Caption: Research [JFCR]. Clinical information of samples analyzed in this study is shown in Table **[Link]**  Supplementary Material  Click here for additional data file
Genes (6): ABCC3, FOXO4, H3C6, OR51I1, QRFP, VASP

Column: CAS-112-4377-s001.xlsx-Supplementary_Table_8-Unnamed_427
Caption: Research [JFCR]. Clinical information of samples analyzed in this study is shown in Table **[Link]**  Supplementary Material  Click here for additional data file
Genes (6): CDS2, H3C11, MRC1, OR1J1, OR51I2, VAV1

Column: CAS-112-4377-s001.xlsx-Supplementary_Table_8-Unnamed_428
Caption: Research [JFCR]. Clinical information of samples analyzed in this study is shown in Table **[Link]**  Supplementary Material  Click here for additional data file
Genes (5): H3C8, MTMR1, OR1B1, OR52D1, VCAM1

Column: CAS-112-4377-s001.xlsx-Supplementary_Table_8-Unnamed_429
Caption: Research [JFCR]. Clinical information of samples analyzed in this study is shown in Table **[Link]**  Supplementary Material  Click here for additional data file
Genes (6): APP, H3C12, MT2A, OR52H1, PEX11A, VHL

Column: CAS-112-4377-s001.xlsx-Supplementary_Table_8-Unnamed_430
Caption: Research [JFCR]. Clinical information of samples analyzed in this study is shown in Table **[Link]**  Supplementary Material  Click here for additional data file
Genes (6): H3C10, IHH, INPP4B, OR52N4, TRIM37, WAS

Column: CAS-112-4377-s001.xlsx-Supplementary_Table_8-Unnamed_431
Caption: Research [JFCR]. Clinical information of samples analyzed in this study is shown in Table **[Link]**  Supplementary Material  Click here for additional data file
Genes (6): CXCL8, H3C2, HDAC3, MX1, OR52N5, YES1

Column: CAS-112-4377-s001.xlsx-Supplementary_Table_8-Unnamed_432
Caption: Research [JFCR]. Clinical information of samples analyzed in this study is shown in Table **[Link]**  Supplementary Material  Click here for additional data file
Genes (6): CXCR1, JAM3, MX2, OR52N2, SYNJ1, YWHAB

Column: CAS-112-4377-s001.xlsx-Supplementary_Table_8-Unnamed_433
Caption: Research [JFCR]. Clinical information of samples analyzed in this study is shown in Table **[Link]**  Supplementary Material  Click here for additional data file
Genes (7): CXCR2, KIF2B, MYD88, OR52E6, SYNJ2, UBA52, YWHAZ

Column: CAS-112-4377-s001.xlsx-Supplementary_Table_8-Unnamed_434
Caption: Research [JFCR]. Clinical information of samples analyzed in this study is shown in Table **[Link]**  Supplementary Material  Click here for additional data file
Genes (6): ATF1, CXCL10, OR52E8, ORAI1, SPHK1, ZAP70

Column: CAS-112-4377-s001.xlsx-Supplementary_Table_8-Unnamed_435
Caption: Research [JFCR]. Clinical information of samples analyzed in this study is shown in Table **[Link]**  Supplementary Material  Click here for additional data file
Genes (6): INSL3, NCAM1, OR52E4, PIK3R3, SGPL1, ZBTB16

Column: CAS-112-4377-s001.xlsx-Supplementary_Table_8-Unnamed_436
Caption: Research [JFCR]. Clinical information of samples analyzed in this study is shown in Table **[Link]**  Supplementary Material  Click here for additional data file
Genes (6): DGKE, ITPR2, MTMR3, NCF2, OR56A3, RAB7A

Column: CAS-112-4377-s001.xlsx-Supplementary_Table_8-Unnamed_437
Caption: Research [JFCR]. Clinical information of samples analyzed in this study is shown in Table **[Link]**  Supplementary Material  Click here for additional data file
Genes (7): DGKD, ITPR3, MAPKAP1, MTMR2, NCF4, OR10A6, VBP1

Column: CAS-112-4377-s001.xlsx-Supplementary_Table_8-Unnamed_438
Caption: Research [JFCR]. Clinical information of samples analyzed in this study is shown in Table **[Link]**  Supplementary Material  Click here for additional data file
Genes (7): CAV1, CCNC, KISS1, NCK1, OR4X1, ULBP3, VDAC1

Column: CAS-112-4377-s001.xlsx-Supplementary_Table_8-Unnamed_439
Caption: Research [JFCR]. Clinical information of samples analyzed in this study is shown in Table **[Link]**  Supplementary Material  Click here for additional data file
Genes (7): CH25H, EIF4H, HECTD3, KNG1, NEDD4, OR5D13, PDE5A

Column: CAS-112-4377-s001.xlsx-Supplementary_Table_8-Unnamed_440
Caption: Research [JFCR]. Clinical information of samples analyzed in this study is shown in Table **[Link]**  Supplementary Material  Click here for additional data file
Genes (7): ACTN1, DYNC2H1, KRAS, MED30, MOGS, NFKB2, OR5D16

Column: CAS-112-4377-s001.xlsx-Supplementary_Table_8-Unnamed_441
Caption: Research [JFCR]. Clinical information of samples analyzed in this study is shown in Table **[Link]**  Supplementary Material  Click here for additional data file
Genes (7): ACTN2, ASB13, CERS5, NFKBIA, OR5W2, RHOA, TUBA1A

Column: CAS-112-4377-s001.xlsx-Supplementary_Table_8-Unnamed_442
Caption: Research [JFCR]. Clinical information of samples analyzed in this study is shown in Table **[Link]**  Supplementary Material  Click here for additional data file
Genes (7): H3C7, MTMR6, NFKBIB, NPSR1, OR8H2, UBA5, VKORC1

Column: CAS-112-4377-s001.xlsx-Supplementary_Table_8-Unnamed_443
Caption: Research [JFCR]. Clinical information of samples analyzed in this study is shown in Table **[Link]**  Supplementary Material  Click here for additional data file
Genes (7): ALG8, CALM1, KLC4, MTMR7, NFKBIE, OR56B1, OR8H3

Column: CAS-112-4377-s001.xlsx-Supplementary_Table_8-Unnamed_444
Caption: Research [JFCR]. Clinical information of samples analyzed in this study is shown in Table **[Link]**  Supplementary Material  Click here for additional data file
Genes (7): ALG12, F2RL3, MTMR4, NRAS, OR5T3, RHOB, SPSB1

Column: CAS-112-4377-s001.xlsx-Supplementary_Table_8-Unnamed_445
Caption: Research [JFCR]. Clinical information of samples analyzed in this study is shown in Table **[Link]**  Supplementary Material  Click here for additional data file
Genes (7): B3GNT4, DOK2, IDI2, NUP88, OR5T1, RHOC, RNF34

Column: CAS-112-4377-s001.xlsx-Supplementary_Table_8-Unnamed_446
Caption: Research [JFCR]. Clinical information of samples analyzed in this study is shown in Table **[Link]**  Supplementary Material  Click here for additional data file
Genes (7): GALNT14, OAS1, OR6B2, OR8K1, SLC7A7, ULBP2, VAPB

Column: CAS-112-4377-s001.xlsx-Supplementary_Table_8-Unnamed_447
Caption: Research [JFCR]. Clinical information of samples analyzed in this study is shown in Table **[Link]**  Supplementary Material  Click here for additional data file
Genes (7): ARSJ, OAS2, OR52K1, OR5M9, SLC7A6, ULBP1, VAPA

Column: CAS-112-4377-s001.xlsx-Supplementary_Table_8-Unnamed_448
Caption: Research [JFCR]. Clinical information of samples analyzed in this study is shown in Table **[Link]**  Supplementary Material  Click here for additional data file
Genes (7): ESAM, LRAT, MANEA, OAS3, OR52I1, OR9G1, PDCD1LG2

Column: CAS-112-4377-s001.xlsx-Supplementary_Table_8-Unnamed_449
Caption: Research [JFCR]. Clinical information of samples analyzed in this study is shown in Table **[Link]**  Supplementary Material  Click here for additional data file
Genes (7): CALM2, GALNT12, MED14, OR51D1, OR5AK2, P2RX7, SLC16A3

Column: CAS-112-4377-s001.xlsx-Supplementary_Table_8-Unnamed_450
Caption: Research [JFCR]. Clinical information of samples analyzed in this study is shown in Table **[Link]**  Supplementary Material  Click here for additional data file
Genes (7): ALG9, CD2, CUL5, DEFB107B, OR52A5, OR5B2, TPTE2

Column: CAS-112-4377-s001.xlsx-Supplementary_Table_8-Unnamed_451
Caption: Research [JFCR]. Clinical information of samples analyzed in this study is shown in Table **[Link]**  Supplementary Material  Click here for additional data file
Genes (7): CALM3, DEFB104B, DGKI, MED21, OR51B6, OR5B12, TUSC3

Column: CAS-112-4377-s001.xlsx-Supplementary_Table_8-Unnamed_452
Caption: Research [JFCR]. Clinical information of samples analyzed in this study is shown in Table **[Link]**  Supplementary Material  Click here for additional data file
Genes (7): CABLES1, CALR, DEFB106B, FADS2, OR51M1, OR5AN1, SEMA6D

Column: CAS-112-4377-s001.xlsx-Supplementary_Table_8-Unnamed_453
Caption: Research [JFCR]. Clinical information of samples analyzed in this study is shown in Table **[Link]**  Supplementary Material  Click here for additional data file
Genes (7): CD9, CYP7B1, DEFB105B, GAN, OR4D9, OR51Q1, PGAP1

Column: CAS-112-4377-s001.xlsx-Supplementary_Table_8-Unnamed_454
Caption: Research [JFCR]. Clinical information of samples analyzed in this study is shown in Table **[Link]**  Supplementary Material  Click here for additional data file
Genes (7): CD207, EDEM3, KIF3B, MED23, OR10V1, OR51I1, TRIM11

Column: CAS-112-4377-s001.xlsx-Supplementary_Table_8-Unnamed_455
Caption: Research [JFCR]. Clinical information of samples analyzed in this study is shown in Table **[Link]**  Supplementary Material  Click here for additional data file
Genes (7): GNG8, GRPEL1, KIF18A, MED17, OR51I2, OR6X1, PAK1

Column: CAS-112-4377-s001.xlsx-Supplementary_Table_8-Unnamed_456
Caption: Research [JFCR]. Clinical information of samples analyzed in this study is shown in Table **[Link]**  Supplementary Material  Click here for additional data file
Genes (7): CANX, CD36, MED26, OR52D1, OR6M1, PAK2, TUBB1

Column: CAS-112-4377-s001.xlsx-Supplementary_Table_8-Unnamed_457
Caption: Research [JFCR]. Clinical information of samples analyzed in this study is shown in Table **[Link]**  Supplementary Material  Click here for additional data file
Genes (7): CALR, KIF23, MED27, OR10G4, OR52H1, PRKN, RILP

Column: CAS-112-4377-s001.xlsx-Supplementary_Table_8-Unnamed_458
Caption: Research [JFCR]. Clinical information of samples analyzed in this study is shown in Table **[Link]**  Supplementary Material  Click here for additional data file
Genes (7): BCAR1, CASP9, MED7, OR10G7, OR52N4, ST8SIA2, TRAT1

Column: CAS-112-4377-s001.xlsx-Supplementary_Table_8-Unnamed_459
Caption: Research [JFCR]. Clinical information of samples analyzed in this study is shown in Table **[Link]**  Supplementary Material  Click here for additional data file
Genes (7): AKT1S1, CANX, CD47, GGPS1, OR52N5, OR8B3, PCBP2

Column: CAS-112-4377-s001.xlsx-Supplementary_Table_8-Unnamed_460
Caption: Research [JFCR]. Clinical information of samples analyzed in this study is shown in Table **[Link]**  Supplementary Material  Click here for additional data file
Genes (7): CARD11, CD48, OR52N2, OR8A1, PCYT1B, SAR1B, USP11

Column: CAS-112-4377-s001.xlsx-Supplementary_Table_8-Unnamed_461
Caption: Research [JFCR]. Clinical information of samples analyzed in this study is shown in Table **[Link]**  Supplementary Material  Click here for additional data file
Genes (7): ASB3, DCTN5, DOHH, GNA14, MED20, OR52E6, OR6C1

Column: CAS-112-4377-s001.xlsx-Supplementary_Table_8-Unnamed_462
Caption: Research [JFCR]. Clinical information of samples analyzed in this study is shown in Table **[Link]**  Supplementary Material  Click here for additional data file
Genes (7): CD36, CD58, CUL3, IRAK4, LONP2, OR4N2, OR52E8

Column: CAS-112-4377-s001.xlsx-Supplementary_Table_8-Unnamed_463
Caption: Research [JFCR]. Clinical information of samples analyzed in this study is shown in Table **[Link]**  Supplementary Material  Click here for additional data file
Genes (7): B3GNT5, CD63, CUL2, DCTN4, OR4K2, OR52E4, PGS1

Column: CAS-112-4377-s001.xlsx-Supplementary_Table_8-Unnamed_464
Caption: Research [JFCR]. Clinical information of samples analyzed in this study is shown in Table **[Link]**  Supplementary Material  Click here for additional data file
Genes (7): CUL1, DOCK4, HERC5, OR4K13, OR56A3, SCARB1, TUBB6

Column: CAS-112-4377-s001.xlsx-Supplementary_Table_8-Unnamed_465
Caption: Research [JFCR]. Clinical information of samples analyzed in this study is shown in Table **[Link]**  Supplementary Material  Click here for additional data file
Genes (7): GAL3ST1, KIF2B, MFN2, OR10A6, OR4K17, PIGO, TLR7

Column: CAS-112-4377-s001.xlsx-Supplementary_Table_8-Unnamed_466
Caption: Research [JFCR]. Clinical information of samples analyzed in this study is shown in Table **[Link]**  Supplementary Material  Click here for additional data file
Genes (7): B3GNT9, ECSIT, OR4N5, OR4X1, SPTLC2, TRIM63, WDR1

Column: CAS-112-4377-s001.xlsx-Supplementary_Table_8-Unnamed_467
Caption: Research [JFCR]. Clinical information of samples analyzed in this study is shown in Table **[Link]**  Supplementary Material  Click here for additional data file
Genes (7): CDC42, OR11G2, OR5D13, SPSB2, TECR, TLR8, TUBA1C

Column: CAS-112-4377-s001.xlsx-Supplementary_Table_8-Unnamed_468
Caption: Research [JFCR]. Clinical information of samples analyzed in this study is shown in Table **[Link]**  Supplementary Material  Click here for additional data file
Genes (6): ALG10, NR1D1, OR5AU1, OR5D16, ORAI1, PDCD1

Column: CAS-112-4377-s001.xlsx-Supplementary_Table_8-Unnamed_469
Caption: Research [JFCR]. Clinical information of samples analyzed in this study is shown in Table **[Link]**  Supplementary Material  Click here for additional data file
Genes (6): ALG2, ANAPC5, CLOCK, OR4M2, OR5W2, PIK3R3

Column: CAS-112-4377-s001.xlsx-Supplementary_Table_8-Unnamed_470
Caption: Research [JFCR]. Clinical information of samples analyzed in this study is shown in Table **[Link]**  Supplementary Material  Click here for additional data file
Genes (6): ANAPC7, IKBKG, NCOR1, OR4F6, OR8H2, SLC25A12

Column: CAS-112-4377-s001.xlsx-Supplementary_Table_8-Unnamed_471
Caption: Research [JFCR]. Clinical information of samples analyzed in this study is shown in Table **[Link]**  Supplementary Material  Click here for additional data file
Genes (6): EIF3A, IFITM1, NCOR2, OR4F15, OR8H3, RNF138

Column: CAS-112-4377-s001.xlsx-Supplementary_Table_8-Unnamed_472
Caption: Research [JFCR]. Clinical information of samples analyzed in this study is shown in Table **[Link]**  Supplementary Material  Click here for additional data file
Genes (5): ABCG1, EIF3B, IP6K2, OR5T3, SOCS1

Column: CAS-112-4377-s001.xlsx-Supplementary_Table_8-Unnamed_473
Caption: Research [JFCR]. Clinical information of samples analyzed in this study is shown in Table **[Link]**  Supplementary Material  Click here for additional data file
Genes (6): DYNLL1, EIF3C, LPIN2, OR5T1, OR7G2, UBE2J1

Column: CAS-112-4377-s001.xlsx-Supplementary_Table_8-Unnamed_474
Caption: Research [JFCR]. Clinical information of samples analyzed in this study is shown in Table **[Link]**  Supplementary Material  Click here for additional data file
Genes (6): CBL, EIF3D, EVL, OR7G3, OR8K1, TGS1

Column: CAS-112-4377-s001.xlsx-Supplementary_Table_8-Unnamed_475
Caption: Research [JFCR]. Clinical information of samples analyzed in this study is shown in Table **[Link]**  Supplementary Material  Click here for additional data file
Genes (6): ANAPC11, CBLB, EIF3F, OR5M9, OR7A10, PTDSS1
